Paper: PMC6451309 (part 4 of 4)
Source: Rummagene, which extracts columns of genes from supplementary tables. Genes are given as human symbols even where the study used another organism, and not in the table's order.

Column: 12885_2019_5537_MOESM2_ESM.xlsx-H3K4_DLBCLpos_vs_DLBCLneg-ensembl_gene_id
Genes (553): ADAMTS14, ADGRE5, EPHA7, CDHR1, SMPDL3A, CERS6, PRR5, SPRY3, MYBPH, COL1A2, IFFO2, NGB, SIM1, GNG8, ADGRG5, ITGA11, CKMT2, ITM2A, DEPP1, C12orf42, HPSE2, EMID1, CD8A, DENND3, RAX, MAOA, LUM, SPNS3, NPTXR, TOX3, NLRP7, CSGALNACT1, PALM3, PTCH2, LZTR1, ENPP7, OGN, SLC26A1, IQGAP2, POMGNT2, FBLIM1, NACAD, BCAN, EVI2B, DLG3, VPS72, BOC, SH2D4A, ROR1, AIF1L, OSBPL10, DUSP4, SOX2, CADM1, PNPLA5, CSMD3, UBE2QL1, DMRT1, AKT3, ACSL4, SMAD1, TLCD5, KCND2, FAM131B, CTXN3, COBL, ANGPT2, KCNQ1, BMERB1, RCSD1, MPP7, BCAT1, VGLL4, SDK2, PNPLA1, NKAIN1, BCL2L2-PABPN1, FES, FGGY, GPR162, PRSS3, ZNF467, CLPSL2, F5, KCNN1, C3AR1, GASK1A, IRF9, AQP5, ITM2C, STX1B, CGREF1, HPGDS, GPHRA, LYPD6, AFF3, APCDD1, ESRP2, L3MBTL4, PPP1R14A, ARGLU1, SMIM45, RAET1E, SLC9A2, EPHX2, NUBP1, SLC12A8, GGT6, OVOL3, EMILIN3, SYNGAP1, ACOT12, MRAP2, IL18, MAG, SKAP1, H4C12, FYB1, VXN, APBB1, PDZD4, TNIP3, SMTNL2, AMN, CNMD, LYPD1, TMIGD1, SYT1, SNRNP25, MAB21L3, HHIP, GNG11, LIPC, IP6K2, LRRC53, ZNF853, NOTO, LOC102725191, SERPINH1, SUB1, PARM1, IFTAP, SETD7, CREB3L1, PDGFRA, HHIPL1, ACRBP, P2RY13, C3orf38, CHRNB2, TPD52, MET, PSMA8, GDF15, IL11, HS3ST1, EDA2R, HOXC8, ATP2C1, GLT1D1, CPNE7, HNF4G, DHX58, RORA, VWC2, ETNPPL, ADRB1, BICC1, SIGLEC10, CASR, GRAP2, KCNH4, FAM163B, CREG2, DUSP9, BIN2, RHBG, GPR173, TFAP2A, ASB16, ANKRD45, MATN2, GJB7, CABYR, SIK2, NTF3, SYNPO2, IGFL4, USP36, DUSP23, SLC11A2, EPHB6, SLC16A2, SEC14L1, CCDC178, RMI2, KDM6B, TEX48, OR2AK2, TRIOBP, PROCR, DIRAS1, KLHL30, CDRT4, ECEL1, IFI44L, DIPK1B, FGD3, SCN9A, TP63, CD82, SHISA9, LRRC14B, MYL9, TRIM55, MYRIP, NME5, RGS4, TP53I11, TRPM4, GNG2, CD200, COL6A2, ADCY4, CACNG5, BEX5, GJA4, CLDN3, SEMA3D, NADK, TMEFF2, LAMP3, NCR3, SMIM10, KIF5A, HBS1L, TSPAN11, BEND5, LGR5, LHX2, CRIP3, AIF1, C17orf107, SRGN, KCNA6, HNRNPH1, XAF1, TNFSF14, FCRL3, CNGB3, SELENOV, WSCD2, P2RY10, ZP3, RGS11, RXFP4, ODAPH, TSHZ2, PECAM1, ADAMTS2, CELSR3, GUCY2D, USP44, CCSER1, LRRN1, RASGRP4, MDFI, PTCRA, MYO3B, PRSS56, TMEM43, FGF18, SDC2, PCDHB10, ZNF334, H2BC26, ARRB1, B3GALT2, AHNAK, STS, SYT17, SERPINE2, VASH2, CRK, STAT5A, ANKRD60, CES3, ME3, CBLN1, SPINK6, AEBP1, SEC24A, FSBP, HPCAL4, PRKCH, AK5, RHOBTB1, KLRC4, NSUN7, CNPY1, SEMA3G, CCDC73, FN3K, PNMA8A, PTGER1, PCDHGA1, PCDHGA4, ASB10, THSD7B, TM2D3, CRHR1, IGFBP3, PREX1, NHLRC1, JPH2, LPAR1, MYBPHL, CYP27C1, LEMD1, ZNF217, C2orf72, SLIT1, EPHX3, DLGAP1, ADRA2A, GPR132, MOB3A, SGMS2, GPR25, KCNMB3, CHST3, GGA2, EBNA1BP2, C19orf38, DHH, CPLX1, LAMB1, MT1E, HCN1, MAB21L1, DZIP1, ZFP2, CACNA2D3, ACP5, LIN28B, TLE1, IGSF9, NKX1-2, LRFN5, UMODL1, DLGAP4, TNFRSF10C, SH3PXD2A, IGF1, ABCC12, CD1C, FLNC, SLC22A31, LDB3, TTC39C, CLMB, TFDP1, LDLRAD4, INSR, RASGRF1, GPRIN3, SYNPR, PDZRN4, FRRS1, ZNF689, SRC, RAB13, BMX, LFNG, PYHIN1, MC4R, SEZ6L, AKR1B15, KLRK1, H2BC3, FNBP1, HECA, PRRX1, TNF, SLAMF7, AJM1, MYOF, ENTREP2, NKAIN3, SCN2B, SGPP2, PRR36, TNNI2, LGALS3BP, LCN8, HOXD10, INAVA, SATB2, KLHL35, TREML2, SMIM18, HEPACAM2, AFAP1L1, HS3ST5, PCDHB12, PTK2, STXBP5L, KIF6, GM2A, APOBEC3G, SPARC, KCNN4, TM6SF1, WDFY3, FCER2, ZNF420, PHF21B, TRAF3IP3, PDCD1LG2, AIFM3, NCF2, GNG13, SMAP2, PLK2, PSD3, IL40, CCDC85A, MESP2, JAML, PEAK3, AICDA, KCNJ12, MLLT11, HERC5, GLB1L3, GPHN, TRO, GAP43, FCMR, RBM20, GAL3ST3, TEAD1, PRKG2, LY9, ZNF365, TNFRSF11B, ARPP21, CAVIN3, ZNF665, CAMK1, RHCG, ZNF462, SPSB4, METTL14, GSX1, RGS18, S1PR5, CHCHD10, ARMH1, REC8, FGF7, MACF1, GIMAP8, SULT1A2, SLC2A3, SQOR, SYTL3, PRR15L, DRC5, LDLRAD2, TBXT, HS3ST4, PGF, ART3, SHANK3, NUDT2, STMN3, ASS1, LRRC24, KLHL4, SIX6, SLC9C1, PPP1R14C, PHLDA3, MYO3A, SRRM3, RARA, HSPG2, PPP2R3A, REM2, C11orf58, VAT1L, RAP1GAP2, ACADVL, NID2, TNFRSF4, SERPINB9, CAP2, SLIT2, PRRX2, SLC5A5, ARHGAP6, FOXH1, ZNF444, MERTK, HAPLN4, COL12A1, GRID2, DTNA, CCR6, TNFRSF8, APOBEC3B, BRSK1, AKNA, MT1B, PCDHB7, FIGLA, KCNQ2, PDE8B, ACOT11, DSCAML1, HOXA5, EPHX4, SIGIRR, LRRC25, UCN, ETV5, SELPLG, RNASE6, ALDOC, PCDHGA6, MAP6, SAMD8, GPR15LG, CLEC14A, ATRNL1, TFPI2, GPR85, GALM, ROR2, SERPINA11, LCTL, C1QTNF2, ABCC8, LRRC7, LIPG, SLC16A5, KBTBD12, TTC39A, RAB17, DNAAF9, PPP2R1B, ZNF232

Column: 12885_2019_5537_MOESM2_ESM.xlsx-H3K4_DLBCLpos_vs_DLBCLneg-external_gene_name
Genes (552): HNRNPH1, VASH2, VXN, PSD3, DLG3, EPHB6, PYHIN1, CD82, FES, RMI2, SMPDL3A, INSR, SPINK6, PLK2, LZTR1, MPP7, EPHA7, SMAP2, MDFI, NTF3, PRSS3, KCNA6, ETV5, PHLDA3, RGS11, TNF, PRRX2, IGSF9, CKMT2, MACF1, TNFSF14, CNPY1, WSCD2, SYTL3, CAP2, HSPG2, EMID1, CNGB3, HPSE2, SEMA3G, TM6SF1, OVOL3, BICC1, PCDHB10, SUB1, SMIM45, C1QTNF2, ADAMTS2, RARA, AFAP1L1, PTCRA, MRAP2, FGGY, IFFO2, CREB3L1, ART3, HPCAL4, BMERB1, GLT1D1, LPAR1, AKR1B15, B3GALT2, GGA2, CLMB, MAP6, CELSR3, EDA2R, ZNF365, HEPACAM2, ARRB1, GASK1A, C11orf58, TP63, OGN, CD8A, ZNF217, MYBPHL, MYOF, SOX2, NME5, CAMK1, CPLX1, PPP1R14C, AHNAK, DNAAF9, BEND5, TEAD1, TREML2, SELENOV, TNFRSF11B, PCDHGA6, HHIP, SYNPO2, KLHL4, SLC9A2, MAB21L3, GPRIN3, RAP1GAP2, CCR6, LAMP3, CRHR1, ACRBP, SRGN, LRRC24, MYL9, GAP43, C12orf42, HOXD10, FGF18, ASS1, CLDN3, DTNA, TMIGD1, USP36, LRFN1, TRIM55, SLIT1, SQOR, KDM6B, NID2, FNBP1, XAF1, PDE8B, SLC22A31, KCNH4, PPP1R14A, SIGLEC10, ADRA2A, AFF3, GRAP2, LDB3, ZNF853, PEAK3, FAM163B, PROCR, CLPSL2, GM2A, SMIM18, PARM1, MYRIP, PDZD4, NACAD, GRID2, PCDHB12, ABCC8, RNASE6, VWC2, CTXN3, PECAM1, AQP5, PRKG2, SLC2A3, MET, C17orf107, KLRC4, TRAF3IP3, HS3ST5, PHF21B, AMN, CSMD3, GUCY2D, LIPC, DSCAML1, KCNN4, MESP2, GNG11, SLC16A2, TP53I11, CAVIN3, LEMD1, LIN28B, ARGLU1, SETD7, STMN3, SLC26A1, METTL14, ZNF689, KIF5A, PNMA8A, FAM131B, PRSS56, SH3PXD2A, GGT6, DHX58, SH2D4A, GDF15, GSX1, ESRP2, SPSB4, DZIP1, SMTNL2, PDGFRA, LGR5, SLIT2, SAMD8, PGF, NCR3, ACOT11, SHISA9, SPRY3, MERTK, SGPP2, ASB16, ANKRD45, ZNF467, GJA4, LRRC25, HOXC8, COBL, MC4R, CABYR, P2RY13, MYO3A, CYP27C1, DEPP1, SLC12A8, USP44, CHRNB2, CLEC14A, FBLIM1, HAPLN4, AIF1, SRRM3, HNF4G, SLC9C1, GNG2, IFI44L, ANKRD60, SEC14L1, RAB17, PTK2, VGLL4, NUBP1, C19orf38, FIGLA, IGF1, REC8, MT1E, PPP2R3A, CRK, CDRT4, LRRC14B, TRPM4, SIGIRR, AKT3, SHANK3, CDHR1, ECEL1, SELPLG, HPGDS, STS, CASR, CBLN1, GNG13, GAL3ST3, APOBEC3B, PPP2R1B, SERPINB9, SIX6, FLNC, TMEFF2, MAOA, ITGA11, OR2AK2, NLRP7, GPHN, RHBG, CREG2, MATN2, ANGPT2, SDC2, DUSP4, NOTO, GPR15LG, CCDC85A, PSMA8, TNFRSF8, RAX, CCDC73, ALDOC, TFPI2, SGMS2, ROR1, HOXA5, NCOR2, MAG, RASGRP4, WDFY3, LRFN5, STAT5A, LIPG, PRRX1, KCNN1, ARMH1, BCAN, NGB, SPARC, UBE2QL1, ACSL4, FSBP, EMILIN3, AKNA, OSBPL10, FGD3, PDCD1LG2, SDK2, IP6K2, DMRT1, CACNG5, LDLRAD4, RXFP4, ROR2, PCDHGA1, COL1A2, RORA, ABCC12, EPHX2, TNFRSF10C, KCNQ2, NCF2, TTC39A, HCN1, LYPD1, LCTL, ITM2C, GPR85, DIPK1B, KLHL30, GPHRA, SEC24A, PNPLA1, NSUN7, ETNPPL, EPHX4, SLC11A2, LRRC53, BEX5, RBM20, LFNG, SERPINA11, APCDD1, ZFP2, SEMA3D, BRSK1, TRIOBP, RCSD1, DLGAP1, PALM3, COL12A1, PREX1, INAVA, LGALS3BP, FCMR, PNPLA5, ZNF232, ATP2C1, TLCD5, ZNF420, MOB3A, CGREF1, PRKCH, KLHL35, SYNPR, UCN, MLLT11, ITM2A, IGFL4, RAB13, KCNQ1, GNG8, SCN4A, PCDHB7, TNFRSF4, SIM1, CCSER1, HHIPL1, GPR25, PRR5, AICDA, SRC, GALM, DHH, BOC, ZNF665, THSD7B, DLGAP4, PRR15L, F5, LCN8, AEBP1, C3orf38, NPTXR, TFDP1, RHCG, POMGNT2, LY9, ZP3, MT1B, DUSP23, IL40, KIF6, HS3ST4, H4C12, CES3, CHST3, BMX, AIFM3, SYT1, GIMAP8, VPS72, ENPP7, ZNF462, ARHGAP6, IRF9, SERPINH1, AIF1L, UMODL1, NHLRC1, GPR162, SEZ6L, ATRNL1, TFAP2A, CSGALNACT1, MAB21L1, NKAIN3, BIN2, KLRK1, LRRN1, PDZRN4, DIRAS1, ACADVL, SYT17, SLC5A5, CPNE7, S1PR5, SLAMF7, EVI2B, TPD52, DRC5, P2RY10, STXBP5L, LDLRAD2, TSPAN11, GLB1L3, ACP5, TMEM43, CHCHD10, RASGRF1, TRO, C3AR1, CNMD, FCRL3, SYNGAP1, DENND3, SATB2, SCN9A, TNIP3, FRRS1, LRRC7, EBNA1BP2, TLE1, FCER2, PTCH2, KCNMB3, AJM1, ACOT12, PCDHGA4, CERS6, SNRNP25, LHX2, JAML, CACNA2D3, MYO3B, SULT1A2, KCNJ12, ENTREP2, REM2, APOBEC3G, H2BC3, PTGER1, H2BC26, NADK, IGFBP3, LYPD6, NKX1-2, ZNF334, SLC16A5, GPR132, NUDT2, APBB1, GPR173, IL11, RGS4, DUSP9, FYB1, CD200, ZNF444, CCDC178, SCN2B, RAET1E, LAMB1, BCAT1, IQGAP2, TOX3, STX1B, IL18, ADGRG5, KBTBD12, COL6A2, ODAPH, ME3, KCND2, CADM1, C2orf72, FGF7, HBS1L, SMIM10, L3MBTL4, IFTAP, NKAIN1, BCL2L2-PABPN1, LUM, SKAP1, AK5, ADRB1, RGS18, ASB10, SIK2, RHOBTB1, HERC5, SMAD1, MYBPH, TBXT, SERPINE2, ARPP21, FN3K, ADAMTS14, TNNI2, HS3ST1, EPHX3, TSHZ2, TM2D3, CD1C, HECA, VAT1L, JPH2, CRIP3, GJB7, ADCY4, SPNS3, TTC39C, FOXH1
